Paper: PMC4769846
Source: Rummagene, which extracts columns of genes from supplementary tables. Genes are given as human symbols even where the study used another organism, and not in the table's order.

Column: 12920_2016_171_MOESM9_ESM.xls-Sheet1-Additional_Table_5_Upregulated_and_differentially_expressed_genes_in_HDM_atopics_with_asthma_compared_to_HDM_atopics_without_asthma
Genes (24): CAMK2D, CISH, CNKSR2, DACT1, DARS1, DPP4, EEIG2, IL4R, KPNA6, LRFN2, MAL, NCOA3, NDFIP2, NFKBIZ, NSMCE1, PLXDC1, RAB19, RAB27B, RAB30, RASGRP3, SLC37A3, TAF4B, TRAFD1, YARS1

Column: 12920_2016_171_MOESM3_ESM.xls-Sheet1-Unnamed_1
Genes (48): ADGRE1, AK5, ANK3, ANTXR2, ARID5B, ATP2B4, BCL6, CD180, CMTM8, CORO1C, CTPS1, CXCL5, CYBB, ENO1, FGL2, FLNA, GSN, IFT38, IKZF1, IL1B, IL21R, ITGA6, ITK, JAK3, LINS1, LRRN3, LYZ, MAT2A, ME1, MYC, PAICS, PCED1B, PDK1, PIM1, PIM2, PLBD1, RAPGEF6, RNF157, SBNO2, SFMBT2, SOCS3, SULT1B1, SYNE2, TAF4B, TGFBI, TXNIP, WDR43, ZNF101

Column: 12920_2016_171_MOESM2_ESM.xls-Sheet1-Unnamed_1
Genes (48): AHNAK, ARID5A, ATP2B4, BCL6, C3, CD27, CTPS1, CXCL5, CXCL8, ENO1, FCMR, HIF1A, ID2, IFT38, IKZF1, IL1B, IL21R, IL2RA, IL32, ITK, JAK3, KDSR, LDHA, LINS1, LRRN3, ME1, MYC, NFKBIZ, PCED1B, PDK1, PIM1, PIM2, PLBD1, PTPRJ, RCBTB2, RGS2, RNF144A, RNF157, SBNO2, SERPINB2, SFMBT2, SIRPG, SOCS3, SYNE2, TAF4B, TPP1, TSC22D3, ZNF101

Column: 12920_2016_171_MOESM1_ESM.xls-Sheet1-Unnamed_1
Genes (49): ATP2B4, BCL6, C3, CAMK2D, CCL2, CISH, CMTM8, CXCL5, CXCL8, DACT1, DARS1, DPP4, ENO1, FOXP3, GCNT4, HIF1A, ID2, IKZF1, IL1B, IL21R, IL2RA, IL32, IL4R, ITK, LDHA, LINS1, LRRN3, LYST, MAL, MYBL1, NDFIP2, NFKBIZ, NSMCE1, PCED1B, PDK1, PIM1, PIM2, PTGER2, RAB19, RAB27B, SERPINB2, SFMBT2, SLC37A3, SLC7A5, SOCS3, TAB2, TAF4B, UTRN, YARS1

Column: 12920_2016_171_MOESM8_ESM.xls-Sheet1-Additional_Table_4_Upregulated_and_differentially_expressed_genes_in_the_HDM_atopics_with_asthma_compared_to_HDM-nonsensitized_controls
Genes (51): BCL2, BCL2L1, BHLHE40, CAMK2D, CCL22, CD69, CERS6, CISH, CNKSR2, CSF1, DACT1, DARS1, DPP4, EEIG2, ETNK1, FOXP3, GFI1, HIPK1, HIPK2, ID2, IL1B, IL2RA, IL4R, IRF4, ITK, KIAA0040, KPNA6, LRFN2, MAL, MKRN1, NABP1, NCOA3, NDFIP2, NFKBIZ, NSMCE1, PCED1B, PIK3CD, PLXDC1, PTGER2, RAB19, RAB27B, RAB30, SLC37A3, SLC39A8, SREBF2, STK17B, TAB2, TAF4B, TNFRSF9, TRAFD1, YARS1

Column: 12920_2016_171_MOESM10_ESM.xlsx-Sheet1-Unnamed_1
Genes (25): CAMK2D, CISH, CNKSR2, DACT1, DARS1, DPP4, EEIG2, IL4R, KPNA6, LRFN2, MAL, NCOA3, NDFIP2, NFKBIZ, NSMCE1, PLXDC1, PRPS1, RAB19, RAB27B, RAB30, RASGRP3, SLC37A3, TAF4B, TRAFD1, YARS1
